Paper: PMC7204633
Gene lists read by software from the paper's tables and supplementary files (Rummagene). Names were converted to human gene symbols, whatever the organism studied; row order is not kept.

Column: ol-19-06-3634.nxml--Name
Caption: genes associated with aging (24.05%). The descriptions of these 63 genes are presented in **Table I**  Common genes associated with aging and thyroid cancerSERPINC1IL17AEDN1LCN2PTGS2HLA-GCSF1MIFPTHCYP27B1CYP24A1HUWE1EIF2AK2PDGFRBAPPHYOU1EGFTNFHMOX1MIR21MMP9FASDPP4KLK3PROS1FASLGGPX3ALBDCNB3GAT1ADIPOQARG2RUNX3PRDX1HTRA1RCAN1CTNNB1BAG3TGFB1TGFACTSDMUC1TRAP1CDKN1ACCNA2CCR2IL21BAXIL4ENO1HGFTNFSF10IL6THRAANGPT2EP300GSTM1CCL2TXNIPGSTT1POSTNNQO1IL10
Genes (62): ADIPOQ, ALB, ANGPT2, APP, ARG2, B3GAT1, BAG3, BAX, CCL2, CCNA2, CCR2, CDKN1A, CSF1, CTNNB1, CTSD, CYP24A1, CYP27B1, DCN, DPP4, EDN1, EGF, EIF2AK2, ENO1, EP300, FAS, FASLG, GPX3, GSTM1, GSTT1, HGF, HLA-G, HMOX1, HTRA1, HUWE1, HYOU1, IL10, IL17A, IL21, IL4, IL6, KLK3, LCN2, MIF, MMP9, MUC1, NQO1, PDGFRB, POSTN, PRDX1, PROS1, PTGS2, PTH, RCAN1, RUNX3, SERPINC1, TGFA, TGFB1, THRA, TNF, TNFSF10, TRAP1, TXNIP
